Gene lists read by software from the paper's tables and supplementary files (Rummagene). Names were converted to human gene symbols, whatever the organism studied; row order is not kept.

Genes (17): ACP1 AQP9 BIRC3 CD53 CDX1 DECR1 DEFA6 IFI30 LYZ MUC12 PIK3AP1 REG1A REG3A S100A8 SELL SI TNF
Column: jpga-63-453.nxml--Gene_symbol
Caption: identified as being associated with L:M were evaluated for their association with EED (Table **3**)  Summary of 18 transcripts correlated with L:M, shaded are the 7 transcripts identified as significant predictors of L:M in random forest modelingACP1AQP9BIRC3CD53CDX1DECR1DEFA6HLADRAIFI30LYZMUC12PIK3AP1REG1AREG3AS100A8SELLSITNF

Paper: PMC5084633
